Paper: PMC11794950 (part 1 of 3)
Source: Rummagene, which extracts columns of genes from supplementary tables. Genes are given as human symbols even where the study used another organism, and not in the table's order.

Column: 41467_2025_56590_MOESM3_ESM.xlsx-Sheet1-Experiment_1_-_Pilot
Genes (7): STAT3, POU5F1, RBFOX3, GATA1, FOXO1, RPS6, SOX2

Column: 41467_2025_56590_MOESM3_ESM.xlsx-Sheet1-Experiment_2_-_Benchmarking
Genes (6): GATA1, VIM, APPL1, CD55, IFITM1, ELANE

Column: 41467_2025_56590_MOESM3_ESM.xlsx-Sheet1-Experiment_3_-_Retinal_Organoids
Genes (24): SOX9, COL2A1, IFT38, RHO, NRL, POU4F1, VSX2, SOX2, ONECUT2, SLC17A7, DDX6, NEUROD1, EPHB2, NFIB, KCNJ10, CCNE1, MAP2, VIM, PCNA, RLBP1, AIPL1, PAX6, HSPD1, IMPDH1

Column: 41467_2025_56590_MOESM3_ESM.xlsx-Sheet1-Experiment_4_-_Retinal_Organoids_Multi
Genes (18): RLBP1, SV2A, VIM, PAX6, VSX2, CCNE1, AIPL1, SOX2, MAP2, PCNA, SLC17A7, KCNJ10, RHO, COL2A1, SOX9, NFIB, IMPDH1, POU4F1

Column: 41467_2025_56590_MOESM5_ESM.xlsx-Sheet1-All_tests_in_this_supplementary_data_are_performed_as_Wilcoxon_Rank_Sum_tests_two-sided
Genes (894): PRKCA, INCENP, KCNK12, TFAP2A, BARHL1, VAX1, IER5L, ZFP42, HRK, ERCC6L, TK1, EFNB3, EZR, ARHGAP45, EIF2AK3, APC2, JARID2, PA2G4, APOE, ACOXL, DUSP8, SLC2A3, PPP1R14A, FBXL14, ATG9B, NUCB1, EDNRB, TTC3, TRIB3, B3GNT2, MXRA8, UNC5C, PRPSAP1, IL1RAPL1, HDAC7, SEMA6A, RAB3B, PIK3IP1, CENPE, ADAM9, FABP3, HSD17B12, NPAS3, TRPC4, FKBP4, NOS3, ADAMTS9, FHIT, CCNB2, ANAPC11, SEMA6B, MLEC, MMP23B, DMXL1, CNN1, KIF23, KRT18, PCDH7, GALNT13, ENO2, ST8SIA4, CYP26C1, CD9, C21orf58, RCOR1, ARX, SERPINB9, ASF1B, LDLR, VEGFA, CEP128, GNAQ, PNP, CABP7, RPS8, IRF6, RRM2, TAC1, GPC6, NUP54, PNCK, TJP2, RNF220, MSX2, FLNB, PMEL, UXT, SMC1A, BCAP31, MOB2, SH3BGRL, FER, TOP2A, PARD3B, ARHGAP19, CD70, STAG1, PFKFB4, SFRP1, COL1A1, EFNA3, ERBB2, KIF1A, CDH3, THSD4, TROAP, SNCG, PTN, MEIS1, KIF4A, NAV2, KLHL14, CA11, PLK2, GPX4, R3HDM1, RHEB, CLDN4, PRR16, CHST15, CHD9, KLF6, PLK1, FGF18, PKDCC, COL6A1, PPP1R15A, RPL31, GLI3, MCAM, FBLN1, PTMA, SLC7A8, PAX8, SLC7A3, MBIP, AURKB, KCTD8, ALDH2, RPL39L, FZD7, GNGT1, FZD2, SORCS2, GPR176, DTX4, CDH2, L1TD1, CLEC18A, MXD1, NOVA1, SLC7A5, TUBA1B, GDPD2, P4HB, DNAJB1, GREM1, DUSP6, SLC16A3, ABCA7, KLK10, HSP90AA1, NCAPD2, CDCA2, PDLIM5, ITPR2, LGI1, VCAN, KRT8, IGFBP3, RRAGD, SSR1, CTSC, GPSM2, RRAD, FGF19, TC2N, FGF9, OTX2, PER3, SIVA1, AFF4, ANXA1, LMNB1, LHX2, CDCA5, FGF17, DAZL, KIF22, APOC1, SP8, GABBR1, SLC7A11, COL2A1, MUSTN1, KIF18B, RNF175, FLNC, BBC3, FOXP1, CARHSP1, FGFR3, RSPO2, INHBE, CDA, PTPRF, SEZ6L2, LAMB1, ZFHX4, AFF1, LSAMP, STIL, ADAMTS12, MID1IP1, HESX1, IGFBP2, NEK2, BCAM, TNFSF9, DLK1, DIAPH3, GTSE1, CYP51A1, CKAP2, RBPMS2, STX3, KDELR1, SEPHS1, MYLK, KHDRBS3, PIKFYVE, CBLC, ZGRF1, SHISA2, LIX1, SPSB4, ANK2, LARP7, TBC1D31, ADGRV1, RNF126, ANLN, LITAF, AKAP9, LRRC8A, TLE4, ILDR2, RAB31, KPNB1, PSMD5, SPARC, C3, DKK1, TEX14, RAB11FIP1, PTK2, CDH10, EBF1, TUBA4A, PPP6R3, RNPS1, TCERG1, PLEKHG1, DAZAP1, GRID2, SEZ6, HNRNPD, KCNK10, PRSS8, KRT19, HRC, H1-10, CCNA2, SHPRH, RUFY3, LIM2, PCNX2, TPI1, SLC35F4, GPRC5C, PAMR1, NPTXR, BMP7, MBP, NUAK1, CUEDC1, WASF2, TECR, CTNNA2, TNNI3, HUNK, SAMD4A, TAL2, DENND1B, TSC22D4, HSPA5, CNTN5, UBC, CXXC4, NUSAP1, LARP1, MECOM, ESRP1, GBX2, SPINT2, FRMD3, FGF13, FGF8, SPRY4, HAS3, FOS, ITGA6, BAALC, HMMR, DCC, POLA1, NALF1, PDP2, CEBPB, OPTC, FAM181A, ARL6IP1, CDK5RAP2, TMPO, LRRN2, PDP1, CECR2, TUBB2B, SHANK2, OSBPL6, TUBB2A, GFRA1, STMN4, MMP16, VRTN, PCDH1, CDK1, PHLDA2, SET, SHROOM4, MSMO1, FBLIM1, MYOF, RACGAP1, NEMP1, DACH1, PAQR3, GRIP2, RPS14, CLVS1, ATP8A1, DDIT4, PODXL, PAX2, PGRMC1, TNC, FOSB, KPNA2, LMAN1, CLIC4, FOSL1, CTSV, SCNN1A, HMOX1, PPL, FXYD5, NDC80, ZBTB16, ISG15, RPS23, FDFT1, MAP6, EPHA4, DEPDC1, SH2D3A, TNFRSF12A, PKMYT1, ARF1, HSPA8, SERPINH1, CERS4, DCT, SGO2, ABCC3, SLC3A2, FEZF1, NFATC2IP, TRH, ALG8, EPHA1, NR4A1, MTCL3, BUB3, RANGAP1, LY6H, GPC3, PRELID2, SOX5, LAMA1, ARHGAP33, DLX5, TRA2A, SBF2, SOX3, ARHGAP8, DAPK3, TTK, NMRK2, GLYATL2, GPR20, GRM3, FGFBP3, TRIM71, CDH12, F2RL1, SP5, SLIT1, TUBA1A, VGF, POU3F1, SGO1, CEP192, NAV3, EXOC4, ENOX2, KRTCAP3, TRPM4, CADM2, CLDN6, RGS9, ADAMTS19, DCP2, ADRA2A, PKP4, FBXO2, ASPM, DOCK3, DNMT1, SORL1, MSX1, SLC39A4, DRD4, FBN2, WEE1, COL1A2, ASCL1, MYDGF, ID1, CSRP2, TPX2, PCYT1B, PRR11, HSPA6, ITGB8, ELF3, ANGPT1, ATF5, HCRT, LLGL2, KIAA1328, BAG3, PLK4, RFX4, EEF1A1, SLC44A5, PLCG2, KCNQ3, COL11A1, LSR, SC5D, HES4, GPM6A, HPN, DPP10, SFRP2, SERPINA1, CDH11, IER2, GLIS3, METRN, JUND, RPL13A, DDIT3, ANOS1, ANXA5, CALM1, KIF2C, ROR1, IGFBP5, EGR1, KDELR2, TFAP2B, SMS, DBX2, MB, RPLP1, NRP2, SLITRK4, EMX2, SUN1, EPS8L2, NCAPG, PNISR, ESYT2, MAFF, FGFR1, PRTG, ICAM1, CLDN3, TMEM132B, AHNAK, H3-3B, WDFY2, CDKN1C, SLC20A1, KIFC1, SERINC2, MEIOB, RPL17, CDH1, USP28, ARL4C, PHLDA3, DLL1, LRIG1, LGALS1, SPINT1, SIX3, TNRC6A, SHC3, RNF26, C19orf33, TMCC3, GDF15, NCKAP5, NR6A1, LBR, UPP1, EFNA5, SCG3, ZIC1, F11R, SLC44A2, HNRNPAB, SAT1, SLC45A4, DTYMK, CSPG5, BORA, SMIM24, ESPL1, UTF1, PABIR2, FBN1, RAD18, CIT, ZMYND8, BST2, CDC20, TET1, LFNG, NOS2, MXD3, ZSWIM6, RBL1, SGCG, ZNF331, EYA4, FGFR2, ATCAY, SPRY1, CDH6, DLGAP5, ARHGAP11B, SMC4, AURKA, CSMD2, ERN1, EMP3, VIM, RSPO1, HES5, DPPA4, SETBP1, GULP1, WLS, ATRNL1, LRP2, ENO1, CEP55, RPL5, GADD45B, EPOR, RBM47, EMILIN2, KANTR, JADE2, NCOA2, ADM, XKR6, TMEFF2, TUBA1C, GRB7, MEIS2, CENPF, WSB1, AMER2, PIM2, HPSE2, FEZF2, NSD1, PHYHIPL, PLXDC2, CDCA3, PCK2, AFG2A, CDC25C, DGKZ, SPHK1, SACK1D, RPS11, OLFM2, COXFA4L2, LDB2, KNL1, SMOC1, KIF20B, PFKP, CD55, SOX1, LTBP4, LRP4, PPM1E, PAX5, HES7, UNC13A, ERBB3, ACTN1, FABP7, NLGN1, SQSTM1, FADS3, HMGB2, NRCAM, PPP2R5C, PLEKHA1, PPM1H, POU3F2, MTHFD1L, C6orf141, TFPI, SLC16A1, SCD, MPPED1, CCKBR, TSPEAR, NPPC, TJP3, SIX6, ADAMTS18, CDKN1A, DNMT3B, NELL2, LAMC2, EZH2, CEP43, FANCB, FBXO5, ECT2, TNNT1, CLDN7, CACNA2D4, NEU1, MVD, AKAP12, CREB3L1, LMO3, TACC3, ATF3, VGLL3, ALDH7A1, MPPED2, H2AX, CKAP2L, SLC29A1, TUBB4B, CBX4, PTTG1, KIF20A, CRABP1, BIRC5, SACS, UBE2C, H2AZ1, SLC1A5, CCDC18, FOXH1, ELP4, OPCML, RGL3, RGS16, PLXNA2, CCNB1, ID2, NGFR, ALYREF, CLIP1, GCHFR, PIBF1, FHIP1A, ARID3A, CLN8, RAX, RTKN2, PRC1, PTPRJ, DMTN, CCNF, LARGE2, TUBB, UBTD1, LGR5, SULF1, KCNH2, SOX2, LDLRAD3, SLC6A8, TTC28, RPL24, ZIC3, RASGEF1B, ANXA2, HP1BP3, SND1, GAS2L3, PIF1, TRABD2B, NDST4, DHRS2, KIF14, TRIP10, FTCD, LMX1A, IL17RD, ZIC4, LMO1, DRAXIN, KLHDC8A, DPYSL5, EPHA7, FAT4, HSPH1, PGP, PRSS23, HMGCR, FGF3, ATF7IP, ITGB5, ZNF521, DLG2, GAS1, E2F7, ZRANB3, ID3, CDYL, JAG1, PER1, HSPA1A, NPM1, SORBS2, XRCC5, FGFR4, GRHL2, RPS3A, PATJ, CACHD1, ARHGAP6, COL4A2, CPXM2, MTCL1, USP44, BCKDHB, CXCL12, SCGB3A2, TMEM38B, HDAC5, CAMK2D, WNT5B, CRB3, ART5, AUTS2, RPL37, CKS1B, PRPH, TRIM24, UBE2S, EPCAM, PLCH1, DAAM1, KLK8, PAX6, CKS2, IKBIP, FZD5, B2M, HNRNPC, H1-0, STOML3, STC2, AKAP6, HES1, GREB1, RPS15, PAX3, NHSL2, FREM2, PAK3, TMTC1, TRIM59, FOXG1, CEP70, ZEB2, SKA2, FTL, BHLHE40, NR2F1, COBL, ADNP2, PLTP, WWOX, SLC35F1, CCDC150, DPEP3, DBF4, PLA2G2A, MAP7, RNF130, ROR2, BRIP1, ELAVL3, MAML2, PSAP, CHEK2, SCLT1, RBPMS, SHROOM3, PAPLN, RBMX, CDON, ACSS2, SRGAP2C, SMC6, ZSCAN10, FIGN, CYP26A1, NECTIN2, PDHA1, LDHA, SLC2A1, ME3, GEN1, FZD8, IGFBPL1, KIF18A, OTX1, BLVRB, FUT9, HSD17B4, FAT3, VIPR2, PIM3, CALM2, KLHL4, CENPL, SEMA5B, SCUBE1, COX8A, MDM2, NUCKS1, KIF11, MTM1, APOLD1, KCNN2, DAPL1, ADD3, RARRES2, LCORL, CCL2, CCNG1, PLPP2, FCHSD2, LMAN2, ZNF503, TMSB10

Column: 41467_2025_56590_MOESM6_ESM.xlsx-Sheet1-Unnamed_4
Genes (1184): ANLN, VCAM1, HES5, ARFIP1, GLYATL2, PJA1, IREB2, CLIP2, BPTF, EPC1, ARHGAP12, FRS2, ABCA1, RABEP1, MELK, NOTCH1, SLC11A1, RAC1, ACVR2A, CSE1L, SRSF2, SPC25, SGCE, OR6J1, RALGAPA1, PTPN12, PPP2R2B, BHLHE40, LIMD1, DPYSL5, DONSON, XRN1, INHBB, KCNE5, DCP2, PBK, POLR3A, FEZF2, C2CD3, PID1, MYBPC1, SEMA6A, CD200R1, MFHAS1, ARNT2, CYP2J2, TECTB, CLNS1A, AP3M1, GRAMD4, FAM181B, METAP1D, NFIB, HAAO, GNAQ, SERP1, SLC24A3, TP53INP1, LYN, APIP, PHTF1, CCNY, SYT11, CXCL17, FAM184A, VPS13C, RHEBL1, FAT3, ZNF367, GLIS3, FAAH2, NLGN1, DACT2, ZNF180, MARCHF9, PSAT1, BLID, LARP7, HPS4, ZNF285, H1-0, IFNGR1, WDR33, PTPRC, UBE2D4, TNPO1, HERC6, KLF13, FAM76B, ZC3H12C, KLHL7, SLAMF6, HMBOX1, PCNA, BCAN, ECI2, SOX21, PFKFB1, VEZF1, TRIM63, ARHGEF6, LFNG, DCAF16, FBXO21, ZHX1, CASD1, GOLGA8O, RNF180, C11orf71, PCDHB3, PARVG, AVIL, DCK, ZNF207, DLL1, FAM91A1, PCNX1, NDRG4, VANGL2, TUBAL3, PDE10A, PIGK, BRINP2, SCAMP2, MOCS3, ERICH3, MCM10, OSGIN2, PREX1, NPY, PHYHIPL, VBP1, ENAH, C18orf54, CPB2, UFSP2, RND1, UBAP2, ZNF609, ZNF532, LAMTOR3, SPATA24, PAPPA2, NCK1, PTGR2, CARS1, CDX1, TMTC2, ARMC8, SBF2, PARP11, NAPB, RIPK2, FAM184B, DBF4, AMN1, KCNH7, PROK1, TMEM41A, PSRC1, RUBCNL, CORO1C, CASP7, KRR1, SPINK1, PNOC, MTERF1, VPS13D, TSPAN3, MAML2, CENPA, CEP55, PTH2R, FEZ1, ELAC2, DEK, TERB1, POPDC1, SLC44A1, MAML3, APBA2, SOX2, RNPEPL1, KBTBD8, NR2F1, HTT, LILRA6, FJX1, LRRC63, NFYB, ARHGAP35, OR52A1, PROKR2, ITPR2, HDIP1, POU5F2, LMO4, CA12, ECT2, ABCB10, ST8SIA1, NCAPG, RRP15, ADAR, RGMA, KIAA1549L, RAB6C, SNRNP48, SMYD5, TPX2, CDCA7, TTC7B, PEA15, CHD7, TMEM132B, INPP4A, EPHB1, LHX2, DTX3, MRLN, NTRK1, RANBP6, MT1M, SNCAIP, CA5B, CMAS, VAPA, CTBP2, MEX3A, LRRCC1, NEDD4L, RHBG, PCDHB1, SHF, ZNF227, TSPAN18, DYNC1I2, CWC22, XKR5, AARS2, RNF168, NDST2, TIGIT, ABCC8, PLD4, YTHDF2, FZD8, HOXB8, SNX31, CAV2, UBE3C, PLCG1, KAT7, SFI1, TAF1B, TCF23, SPECC1, DEPDC5, FSD1L, TRIM9, S1PR1, ZNF397, MTRFR, CTNND2, NIN, CRHR2, SLC60A2, SPAG9, DBF4B, MPHOSPH9, CIROZ, PLSCR1, EML6, DCTN2, DLG3, HMMR, MAB21L3, ZBTB20, GLI2, PEG10, MRPL36, PDE9A, NCAPD2, KIAA0040, ATG14, RPE, CNN3, ID2, PAFAH2, SMCO2, MYO16, MARK3, STIL, CCNE2, THUMPD3, ZNF516, TSPAN5, GCA, IFT88, CADPS, LAMP5, TFIP11, CLK3, NFIX, COX7B2, RALGAPA2, IGBP1, BIRC5, RFX4, ITGA6, PI4K2B, MT3, GAB1, C2orf42, REPS1, UCP2, ZNF222, DLGAP1, WDR4, MED13L, GLDC, CLGN, CRYZ, ID4, SAP30, NOVA1, GIN1, SLC35G2, GPM6A, NOL11, SALL2, MTR, SLCO5A1, PPP2R3C, PRKRIP1, CNGA3, CRYGD, MRPS27, PELP1, PEX7, NKAIN3, C6orf62, GNAI3, ANKFN1, CHD2, HYCC2, APC, CCNH, ANO5, MAP1B, GPAT4, DACH1, RBM22, OSBPL6, AICDA, POLH, TADA2A, SCN1A, C4orf46, ASTN1, HCFC2, TOPBP1, SESTD1, EIF2A, UMPS, RUFY4, NAP1L4, CEP15, WASF2, PTK2B, LRCH3, PTTG2, PTCD2, C12orf42, CLPB, STK39, FANCA, RELT, NDP, CSMD2, OLIG1, PCYT1B, RASGEF1C, TMEM196, YY1AP1, RAD51AP1, DLX2, FGF6, FECH, RWDD3, HS6ST2, FMN2, MYOG, TMEM255B, ATXN1, DNM1L, MYLK2, SYPL1, DNAJC28, SMOC1, DERL2, CEP192, PDP1, ATN1, TCF12, RBL1, LRIG1, IPCEF1, BMPR1B, SLC35F1, SSMEM1, IL18, GJC1, ZGRF1, CDC42BPB, ANGPT1, LMO2, ANKRD11, GTF2I, NOP2, FAM81A, SNAPC3, CKAP5, ACOT1, GPT2, CD34, CCNB2, MT2A, FAM181A, GNA12, ASAP2, KCNN3, GGH, VWA3B, LDLRAD3, CDH2, CYP8B1, INMT, KCNG1, SLC13A3, VPS37B, VPS45, PLEK, RTN4, ENOX1, QTRT2, HBG2, HAPLN3, FABP7, NCAPG2, SPATS1, ZNF706, SH3GLB1, F2, PHIP, PLN, GRIN2B, HIBCH, MYB, EARS2, ARHGAP21, KLHL20, SOX10, GPR39, ODF2L, ZDHHC13, GCC1, FBXL3, ARB2A, MAPK8IP3, GALR1, XRCC2, ADGRF3, TRAIP, COXFA4L3, TSC22D2, CLEC17A, PNO1, SLC25A12, OLIG2, HOXB6, HMGCL, LRP4, CERS6, EGFR, C1orf74, CCR6, CDIN1, MPPED2, MOXD1, ACTN2, ETFDH, ASCL1, KBTBD11, DEPDC4, ELOVL2, DRAM2, EPHB3, GTSE1, ZCCHC4, MACF1, CNTLN, SWT1, H2BC21, CCDC82, ZNF24, MACIR, TIAL1, TRIM22, RLN1, GTF3C2, MAGI3, DCLK1, ARX, DCAF10, SACM1L, PRKD1, KCNQ3, FUT9, NEDD9, DPM1, TSC1, TDP2, SH3RF3, PREX2, NFIA, PSMD2, PAG1, TPST1, KIF20B, SAGE1, FARSB, HPS5, SLC30A6, ANKDD1A, NR1H3, RS1, MSTN, DHX36, MED27, TOMM34, TAF3, PDE3A, CDCP1, PDE4B, KIF23, MCF2L2, SORL1, ZBED8, RGS20, TBX4, ZNF800, ATP1A4, KCNJ8, CTNND1, FAM13C, TSPAN31, ADGRG1, EBPL, PCDHGA10, EEPD1, PARS2, ZNF438, ALKBH1, SFTPB, INTS10, TGFB2, PCDHGB7, ZRSR2, TRIM14, TTF1, CD84, ANP32E, PEX3, CEBPZ, RPL3L, MAP6D1, TMX1, ACTR6, ZNF250, MCUB, CLVS2, TRA2A, ADAT2, NEIL3, CARMIL1, IFFO1, TCOF1, PTPN11, GLYATL1, CAPZA2, HPD, SUMF1, ACSM6, RAP1GDS1, ICE2, NINL, JAKMIP2, GAREM2, BTG2, GLI3, RHCG, ZNF513, CHD6, GMNN, MEIS2, RGS16, IRS2, ZNF737, SPDYE1, DLG5, THRSP, STARD5, KCNJ10, MAP7D3, ZNF251, HOXB7, SLC47A2, MAGI1, ZNF770, SOCS4, NAPG, SRD5A2, ORC6, COA7, HRK, ADCY2, ZNF486, AFG2B, S100G, SCN9A, APOLD1, FOXK1, ABHD1, MFSD6, RAD51B, DPPA4, KIF24, ARFGAP2, UBAC1, GFI1B, G2E3, ZDHHC21, SLC14A2, BCL10, H2AC21, SLC34A2, USP3, FAM24B, SPRY2, POU3F2, MAP3K14, SOX9, CHST3, TMEM222, STX18, ST8SIA4, DCX, EFNB2, ALDH3A1, UBR3, TMTC4, CHST9, LRPPRC, ZNF221, PSTK, ARHGAP32, STXBP6, PMP2, DAAM2, PCDHGB1, SRFBP1, LRRC37A, MRPL19, NEDD1, ZNF408, A2ML1, GOLGA7, RIMKLB, NELL1, HARS1, ACE2, IER2, DYRK1A, AP3S2, RAPGEF1, VOPP1, PAXBP1, CBFB, IL10RB, GNPDA1, RMP64, ARAP2, PROSER1, C9orf72, METTL25, SCYL3, TMEM131, TASP1, G3BP1, RPS6KA2, RHCE, FAT4, MED19, R3HDM2, TTLL11, COA1, VWCE, PRR14L, TNFSF13B, PCDHGA11, PIK3C2B, XPO5, GFAP, TCERG1, PSMD11, OTX1, CCND2, MAP2, TMEM144, AAMDC, RNF38, NCALD, SETBP1, KIDINS220, DRD3, TXLNB, STARD8, ABHD17C, DNLZ, ZNF148, HAPLN1, CMTM3, SMARCD3, ANKRD12, PITPNC1, ORC2, RASA2, ANOS1, SRGAP3, SPAG5, WNT7B, PCDHGA1, YTHDF3, ATP8B1, INTS8, PFKFB3, AGAP5, ABTB2, CYRIB, P2RY1, GATC, BEND4, IFNK, MRPL1, CAPRIN1, ITGA2, PRDM7, KCNJ1, RNF182, B3GAT2, LIN9, NUDT12, MZT1, ZHX3, ENKUR, PCDHGA8, AFDN, SLCO1C1, UBE2T, LRRC3B, TROAP, VAX2, ADGRG3, ZNF93, ING4, ADRA1A, KIF18B, NLGN4X, PYGL, ALDOA, TEK, ADH5, BNIP2, GTPBP8, RPAIN, KATNBL1, MPV17, PPP2R2D, TTC21B, C1orf94, DOCK2, CGREF1, ARHGEF26, SERPINC1, ARGLU1, ADD2, RASSF10, CDKN1B, IL7, MYO10, TIMM21, LDAH, LHPP, BICD1, RSRP1, SERPINF2, BCL2L14, TRIM44, C3orf38, KIZ, SPTSSB, PIBF1, SORCS1, MSI2, ANKRD53, CHEK1, SREBF2, FANCD2OS, MYO1E, GRB10, TRMT61B, METTL21A, NAA16, NKIRAS1, DLGAP5, IQGAP3, EFTUD2, IL40, ALDH2, XRCC4, MAP2K5, GPR88, OR52H1, ABCG8, TIGAR, POLA1, ABHD3, CSGALNACT1, PIANP, ETV1, NPAS3, ZFHX4, EDNRB, ZNF713, TFAP2C, IDO1, IL20RB, FGF23, RTTN, RBKS, ARHGAP11A, RB1CC1, MB21D2, MYZAP, KIAA0586, TRDMT1, CADM1, FAM219A, SMARCA2, LHX6, CSNK2A3, POU4F3, IDH1, CUEDC1, CREB5, DDX47, VAV2, CDH4, MON1A, CACNG5, SALL1, MAN1C1, RNF4, LRIF1, TMEM53, INHBC, ALG8, AURKA, BAG4, HDAC3, PUM2, CDCA4, GPC4, ENHO, PHF20L1, MMD2, HABP4, KCNIP2, CWF19L2, JCHAIN, PPP1CB, CAPG, NEU3, PLPP3, RCN2, FREM3, NCAM1, TP53BP2, RAB28, CAMK2G, STX19, PLCE1, LRIG2, EQTN, PTGER1, FCAR, ATP11B, GCDH, PANK3, PCID2, RNF217, GTF3C5, ABI2, CDC5L, PIF1, STARD6, PRR5L, GNLY, FANCB, SEZ6L, ZRANB1, GALNT2, SETD6, ABCB8, MEIOC, JADE1, PKD1, EVL, UBR5, SOX6, GABRB1, TAOK1, GCNT7, GTF2A1, ZNF45, CETN3, PHLDA1, NEK1, RFX3, TMEM119, EPHA5, C1QL1, SPDYA, AASS, TSR1, IGSF11, ZNF155, PHACTR1, ALKBH2, EGF, ADNP, SLC1A2, ACTR3B, GOLGA8K, CEP128, ITGB5, ELL2, LARS2, SUMO4, ADAM22, TMEM79, USP26, L3MBTL3, SYCE2, FSTL5, FAM217A, ZNF235, LRRC1, IAH1, VWA8, MOB3B, ELMO1, FZD3, MR1, BBS2, OR5H1, ATRN, OTUB1, PRSS54, C5AR2, MAP4K5, KLRG1, POLM, EHHADH, TRAF3IP2, PRKCA, NHLRC3, FIGNL1, USP28, HDGF, RSRC2, PHTF2, NR2C1, LILRB5, AKAP3, ATF6, RBM12B, SRSF4, STK17A, ERCC6L2, SOX3, LIPE, SIPA1L1, SH3RF1, RIT2, PDE3B, FRMPD1, TSHR, TLE3, PCDHB9, ALKBH8, LEP, HNRNPR, DDB2, POLG, ADGRB3, DHRS7B, FAM120C, SACK1A, FCN2, RAE1, SRSF12, RAB6A, GSX2, ATP6V1B1, VCAN, SLU7, DLX4, GOLM1, POU3F3, MRPS18A, ST6GALNAC5, SRI, RARS1, FAM110B, MPC1, CCDC18, SLC9A6, DUSP10, MRPS28, TOX, C1GALT1, GPSM2, NOSTRIN, PATE3, NAV3, NUDT2, PLEKHO1, GRHL2, AGPAT4, CHST10, SFRP1, TFB1M, CSMD1, LONRF2, TOP1, BTBD19, MAGEC3, TRIM2, MTRR, UBOX5, MAP3K4, APLF, TCF4, LARS1, C3orf70, SLC30A10, RRM2B, CNRIP1, SLC44A3, MT1F, FBXO15, SLAIN1, SPACA3, KAT6B, HMGB2, QKI, RGS6, ATXN10, CDK1, SOX5, TSFM, ACBD6, THBS3, PTPRZ1, TMEM161B, PELI2, LTBP1, DDAH1, PEX2, GPR19, BMPER, INTS9, DCLK2, TTYH1, TRMU, ZNF112, PDCD10, ZNF470, DKK3, NUDT21, TMEM260, ETV5, DLX1, DPH5, LCORL, MEIS1, FUT8, PIGM, ATP6V1A, SPRING1, KIF1B, PIKFYVE, MBNL1, MMP15, USH1C, BBC3, FLAD1, HOXB5, KIF5B, ANKHD1, SLC25A26, KYAT1, ABHD12B, PHLPP1, DEPDC1, GRIA1, RBM27, PAK3, ZNF506, BARHL1, NLRP5, CMTM2, ONECUT2, CAMSAP1, SLC25A30, RPRM, UBIAD1, MYO3A, IRAK1BP1, ZNF223, RHBDL3, POLR1C, BRINP3, NDST1, AMOT, GINS1, VNN1, SCRG1, ZAP70, PLEKHG1, E2F7, TTYH3, ALDH4A1, GAN, HNRNPA3, ZPR1, TMEM158, ADGRV1, REV3L, DCAF5, GNAO1, MMS22L, MT1E, NEK6, CBS, PDHX, KMT2C, PBX1, ELMO2, ZNF462, CNTFR, SPIRE1, BUB1, KIF4A, KIF21A, UHMK1, SORBS1, EVA1C, FOXM1, DAGLB, AKNAD1, IFNGR2

Column: 41467_2025_56590_MOESM6_ESM.xlsx-Sheet1-Unnamed_10
Genes (671): SEC14L6, CFLAR, NOD1, ERMP1, FADS3, ORAI2, SUSD4, KDELR3, PLTP, MMADHC, AQP1, DNAI1, TBATA, ATP13A5, C16orf46, RAB3C, RASGRP3, PREP, ATOX1, BBLN, EGFL7, ERP29, DRC1, GFPT2, FLRT2, ACP2, GLRB, USF3, NAP1L1, POMGNT2, DRC7, HIPK1, NCOA7, AKR1C3, IMPDH1, RPL15, CDKN2B, USP46, PRMT6, KIF1C, TECR, SHC1, SHB, ENO4, CIB4, SPATA33, TRIP10, TBC1D2, KIAA1614, SLC12A8, MRPL48, CERCAM, CHRM2, GPR61, PKIB, PNPLA4, ESCO1, CLSTN1, TCN2, ZFAND5, NYX, RAB3IP, FANK1, CLTB, TRPM1, RABAC1, PDZRN4, RFTN1, CLCN7, GPR137, ANKRD10, ZNF224, GYPE, ISCU, SEC61B, PTPN2, TRAM2, TPD52L1, DNAH9, RAB13, SLC9A1, CACNA1G, ENTPD1, NRDE2, ULK4, TBC1D30, ARAP3, ATP23, TSR2, TMEM200B, PEAR1, ATP11C, AGPAT2, KCNAB2, CXCL16, ANKK1, JAK1, PARD6B, PPM1B, CDV3, SLIT3, CLPP, CDC42EP5, GID4, PKNOX2, NUCB2, SLC6A20, NMNAT1, NFKBIA, EPB41L4A, PLEKHA2, NECTIN2, PRKCQ, PDK1, SLC2A10, PPIB, EYA4, CCDC85C, SEC22B, NDUFB3, AXIN2, NDUFS6, NHERF2, RNASEL, DGKI, TMSB4X, CYP2C9, TMEM185A, TPST2, CLVS1, CSRP3, PITHD1, FBXO44, BAMBI, CALB1, GCH1, HYCC1, DHRS1, EOGT, ADAMTS14, ITGA3, CCDC40, RPS20, PIGT, CCDC3, USH2A, MYLIP, EPHX2, TFEC, NCSTN, ITPR1, INAFM1, TMUB1, ORAI1, ZFHX3, CTIF, TRADD, ATP1B3, FBLIM1, HSP90B1, RPS12, TCF25, DNAJC4, SIGMAR1, TMEM214, WIF1, LEPR, TG, IFI27L1, MATR3, PIERCE1, CMKLR1, TMEM14C, SLC48A1, CA14, CDH22, NOS1, RPS6KA3, FLRT3, IDS, SYDE2, PDXK, MCF2, CD40, MAJIN, FAM174B, COL25A1, SHTN1, PROS1, ATP10D, ALKBH7, DRC5, SGK1, PLXNA1, PTGDS, TMF1, SAMHD1, CALCB, MACROD1, RBMS3, LAMA4, SLC67A2, ATP2B1, UBQLNL, RFPL2, PRF1, CBR3, COX7A2L, BTBD18, FAAH, LCNL1, SCPEP1, VEGFA, ANXA2, KLHDC8B, MYO18A, SYT14, POLL, RPH3AL, NANOS1, P3H3, FOXO1, ID3, FAP, PANK4, CLIP4, DSP, BACH1, DCT, SMTN, MLEC, ZDHHC12, CTDSP1, ECHDC2, SMAD3, PRND, HTR3B, RBM20, DOC2B, SERPING1, COPA, CMPK1, RYR2, CYP1B1, DSC2, NR3C1, CEP41, GOLGA2, PDZD8, JRKL, SH3GLB2, SLC35E4, REDIC1, PAMR1, TRIB1, STING1, MYO1C, CYSTM1, FAM43A, GTF2IRD1, CHRM3, AFF1, TRPM6, SLC4A2, CAPZA1, GPNMB, LRRN2, RAB34, CRIP1, BAG3, FAM107B, SPATA25, RNF44, AP2S1, RPL6, RBBP7, LIMK2, MALSU1, GPR143, RPL4, AZI2, AK5, MEGF6, DDR2, ZNF697, PRKCZ, SPTLC3, UBC, ADGRD2, CCDC122, LGI1, LIAT1, OXSM, CERK, HDAC7, PDGFA, RNASET2, CCDC6, BBOF1, PCSK9, HDDC2, ZNF593, NYNRIN, CHSY1, TMEM258, AEBP1, CFAP96, KLHL15, DUSP23, SGPP2, C1orf122, GMEB1, FRRS1L, PLEKHA1, TNRC6C, PEAK1, IL2RA, SPARC, PSAP, SLC51B, EDN2, PLOD1, PTPN3, DPCD, C5orf58, SLC35G1, ERC2, C5AR1, PNPLA3, CPA2, TTLL9, BCAM, ZFYVE28, SRRD, PLA2G4A, FAM149A, KTN1, TGS1, JARID2, CAPS, ECSCR, NARS2, GOLT1A, SPNS2, SPATA20, RFPL4B, DERL1, SLC14A1, ROR2, PHF10, LGALS3BP, FBXW4, TAF12, PXN, SLC36A1, CSTB, AGAP3, CIZ1, PRCC, CCDC74B, PSMB7, TMBIM1, CTBS, NEURL2, CACNA1E, TAX1BP1, KLHDC7A, AFAP1L2, VSX2, MATCAP2, FAAP20, DYNLL1, MYO1D, BICDL1, PPRC1, YWHAZ, MYO3B, CCDC28A, COL1A2, FTH1, HMGCS2, TSC22D3, ARHGAP29, FOSL2, SYTL3, SIDT1, SULF1, BHLHE40, TNFSF15, ABHD2, GRM8, NFATC4, STEAP1, ARL6IP4, SCARB1, RAPGEF5, INSRR, SSH1, LPL, TAPBPL, NPFFR1, MC1R, FBXL22, MEST, LPIN1, ACSS3, FCRL6, TCP11L2, HOOK1, B3GNT9, RSPO4, CIMIP7, POFUT4, CCDC183, PTPRU, WNT2B, CYB5A, PPP1R13B, RABGAP1L, LMNA, TTN, MGST2, ABCA6, LRRFIP1, OVCH1, CFAP61, MZT2B, IL17RD, NET1, SLC29A1, GHRHR, RGS9, SMAD6, ARHGAP8, DDX17, AP2M1, PDCD4, PRKAR1A, MYC, ZBTB34, IL11RA, MEF2D, TSPAN9, SPIRE2, MTFR1L, UBE2J1, GLI1, PRDX3, OS9, MUC20, SLC9D1, GMNC, PGD, DNAI3, DSN1, FGF12, CD83, GTPBP2, HSP90AB1, RHOF, EFNA5, ELOVL5, KLF11, SLC67A1, CPXM2, CCDC33, APEH, IFT74, SLC35H1, RASA4, RNF10, ZC3H12A, STRA6, GALNT3, SH2D2A, TGDS, EVA1A, WDTC1, RCN1, SKI, RLBP1, CHST11, SPG21, OLFML3, PPP1R3B, GNS, CFI, OSBP2, CDK15, CFTR, STRN4, CRABP2, LENG8, MTA1, KLF3, KLHL29, SAMD3, PTPN1, HSPA14, MIPEP, CUBN, OTX2, CTNNAL1, AVPR1A, MORF4L1, EIF4G2, COL15A1, CFAP77, ARL14EP, PRICKLE2, TMEM50B, GOT2, ABCA4, IGF1, EPHA4, AKAP9, CAMK1D, PAQR5, EPB41L4B, BFSP2, DGKG, MET, PTGES2, REL, P3H2, VIL1, PELO, ZDHHC7, CBLB, CMC4, SNU13, CEBPZOS, SEZ6L2, BCO2, TPM1, LZTFL1, CKAP4, LGMN, FGFR1, PLEKHA7, CASP9, INPP5K, TACC2, LRWD1, RCC1, CDKN1C, ZER1, SYNPO, EMILIN1, GMPR, BLCAP, TEAD4, RNF216, FRMD6, PCDH12, RC3H1, KCTD12, TM9SF2, ABRACL, TNFRSF14, ATMIN, MAN2B1, ANO4, GCLC, ASPHD1, BCO1, GRIK1, HEXIM2, ALX4, ATP1A1, FZD1, C5orf22, CHRNB4, RILP, SIAH2, STARD10, CD59, GDE1, FBXO2, RER1, PROCA1, DOK4, SLC16A10, MYO5C, HSPA12B, ASB13, TEF, PDK2, HEXIM1, LYPLA2, MCOLN3, DCTN3, C10orf105, ADPRHL1, DCUN1D2, UNC119, EIF4G1, SMCO4, INO80C, FBRSL1, SIL1, LGALS8, RPLP1, ANXA1, ZBTB38, CFAP44, SLC39A12, MOB1A, PPM1H, DEUP1, TPRG1L, NUB1, PRDX6, ASCL2, RGPD4, MROH7, PERP, DCAF8, SLC5A6, PCBD1, TPT1, PGBD5, PINK1, HS3ST2, OAZ2, ALG2, ISCA1, F5, RPL13, SLC12A5, ROR1, ACSL1, RFX8, TYSND1, WDR86, CAT, ADRA2A, FGD6, TES, SMTNL2, CREBL2, PRDX5, WDR72, LOXL1, MICAL2, PURA, SPATA6L, CGNL1, TP53I11, GPR180, ECM1, MSRB3, CXXC5, HSPA12A, CHCHD1, SRC, COL2A1, RRAS2, PGM2L1, PTGR1, EXPH5, MYRFL, ADAMTS8, RASSF3, SLC19A2, FRAS1, GDA, G0S2, TMEM98, IGFBP2, NPAS2
